Paper: PMC5617836
Source: Rummagene, which extracts columns of genes from supplementary tables. Genes are given as human symbols even where the study used another organism, and not in the table's order.

Column: main.nxml--Unnamed_0
Caption: The authors regret that **Table 2**  Comparison of changes in gene expression with Strain and TGFβ. Fold changes with strain and TGFβ were calculated compared to controls (non-strained and non treated with TGFβ). Increases in gene expression are represented by +, decreases in gene expression are represented by –TGFβADAMTS1ADAMTS2ADAMTS3ADAMTS4ADAMTS5ADAMTS6ADAMTS7ADAMTS9ADAMTS10ADAMTS12ADAMTS13ADAMTS14ADAMTS16ADAMTS17MMP1MMP2MMP3MMP7MMP8MMP9MMP10MMP11MMP13MMP14MMP15MMP16MMP17MMP19MMP23MMP24MMP27TIMP1TIMP2TIMP3TIMP4AggrecanBiglycanDecorinLumicanVersicanFibronectinCOMPFibrillinLink proteinThrombospondinCOL1A1COL3A1COL12A1COL14A1
Genes (39): ADAMTS1, ADAMTS10, ADAMTS12, ADAMTS13, ADAMTS14, ADAMTS16, ADAMTS17, ADAMTS2, ADAMTS3, ADAMTS4, ADAMTS5, ADAMTS6, ADAMTS7, ADAMTS9, COL12A1, COL14A1, COL1A1, COL3A1, COMP, MMP1, MMP10, MMP11, MMP13, MMP14, MMP15, MMP16, MMP17, MMP19, MMP2, MMP24, MMP27, MMP3, MMP7, MMP8, MMP9, TIMP1, TIMP2, TIMP3, TIMP4
